Gene lists read by software from the paper's tables and supplementary files (Rummagene). Names were converted to human gene symbols, whatever the organism studied; row order is not kept.

Genes (6): GCLC GCLM HMOX1 NQO1 PROM1 TBP
Column: medicina-58-00212.nxml--Gene
Caption: the corresponding tumor-adjacent tissue. The primer sequences used in this study are described in **Table 1**  List of primer sequences used in this studyNRF2NQO1HO-1GCLCGCLMEpCAMCD133TBP

Paper: PMC8879934
